Gene lists read by software from the paper's tables and supplementary files (Rummagene). Names were converted to human gene symbols, whatever the organism studied; row order is not kept.

Genes (1263): AANAT, ABCA10, ABCD2, ABCG5, ABCG8, ACAP1, ACKR5, ACOX3, ACRBP, ACSBG2, ACTC1, ACTL7B, ACVR1C, ACYP1, ADAD1, ADAM20, ADAM32, ADCY10, ADCY5, ADGRB3, ADGRV1, ADIG, ADM5, ADRA2B, ADSS1, AGBL2, AGER, AIFM3, AK8, AKAP3, AKR1B10, AKR7A3, AKT3, ALDH8A1, ALKAL2, ALOX15, ALOXE3, ALPK3, AMDHD1, AMHR2, AMPD1, AMY1A, AMY1B, AMY1C, AMY2A, AMZ1, ANKK1, ANKRD1, ANKRD2, ANKRD24, ANKRD35, ANKRD65, ANXA2R, AOC2, AOC3, AOX1, APOA1, APOA4, APTX, AQP7, AQP8, ARB2A, ARHGAP27, ARHGAP40, ARHGAP9, ARHGDIG, ARHGEF33, ARL9, ARMC3, ARMH3, ARMS2, ARTN, ASGR1, ASMT, ASPNAT, ASPRV1, ASTL, ASTN2, ATP2A1, ATP2B2, ATP2B3, ATP2C2, ATP4B, ATP6V0A4, ATP8B3, AURKC, AVIL, AXDND1, AZU1, B3GALT4, BAALC, BAAT, BAIAP2L2, BBOF1, BCAM, BCL2, BCL2L10, BCL2L14, BCL2L15, BEST2, BEST4, BGLAP, BHLHA15, BHMT, BICDL2, BMF, BMP8A, BMP8B, BNIPL, BTLA, C10orf62, C11orf16, C11orf42, C16orf90, C17orf107, C19orf18, C19orf33, C19orf38, C1QTNF12, C1QTNF9, C1orf162, C20orf173, C2orf66, C4A, C4B, C5orf63, C6orf118, C6orf52, C8G, C9orf152, CA10, CA5B, CABCOCO1, CACNA1A, CACNA1B, CACNA2D3, CALCA, CALHM1, CALHM3, CAMSAP3, CAPN3, CAPNS2, CARMIL2, CASS4, CATSPER4, CATSPERD, CATSPERQ, CATSPERT, CATSPERZ, CBLL2, CCDC102B, CCDC116, CCDC154, CCDC166, CCDC17, CCDC27, CCDC30, CCDC38, CCDC40, CCDC62, CCDC8, CCDC81, CCDC88B, CCDC91, CCL17, CCL26, CCNG2, CCNP, CD101, CD14, CD1D, CD226, CD300A, CD74, CD79A, CDA, CDC42BPG, CDH16, CDH18, CDH4, CDHR4, CDHR5, CDKL2, CDKL4, CDRT15, CEACAM19, CEL, CELA1, CELF5, CELSR1, CEP112, CEP44, CERS1, CERS3, CES3, CETP, CFAP100, CFAP141, CFAP144, CFAP161, CFAP210, CFAP53, CFAP54, CFAP61, CFAP65, CFAP70, CFAP91, CFAP96, CFP, CGB1, CGB8, CHD5, CHRD, CHRM4, CHRM5, CHRNA10, CHRNA4, CHST11, CHST5, CHST6, CILP, CILP2, CKM, CLCN1, CLCNKB, CLDN14, CLDN19, CLDN5, CLEC18A, CLEC18B, CLEC18C, CLEC4A, CMTM2, CMYA5, CNBD2, CNKSR1, CNTN4, CNTNAP5, COL11A2, COL20A1, COLQ, CORT, COX6B2, COX7A1, CPLX1, CPLX3, CPN2, CPNE7, CPNE9, CRACR2B, CRADD, CREB5, CRHR2, CRTAM, CRTC1, CRYBA2, CRYBB2, CSF3, CSPG5, CTH, CTRB1, CTRB2, CTRC, CTSK, CTSW, CTSZ, CUZD1, CXCL10, CXCL2, CXCL8, CXCR3, CYP17A1, CYP1A1, CYP26A1, CYP27C1, CYP2A6, CYP2C18, CYP2D6, CYP4F11, DBX1, DCAF4L1, DCAF4L2, DCDC2C, DCLK3, DCST2, DEGS2, DERL3, DHDH, DHX16, DHX58, DIRAS1, DKK4, DLL4, DMRTA2, DNAAF11, DNAAF3, DNAH10, DNAH17, DNAH5, DNAH6, DNAH7, DNAI1, DNAI2, DNAI4, DNAI7, DNAJB13, DNAJB8, DNHD1, DNM1L, DOK3, DPEP1, DRC1, DRC5, DRC7, DRICH1, DUOX2, DUOXA1, DUOXA2, DUX4, DYM, ECEL1, EFCAB12, EFCAB13, EFCAB6, EFCAB8, EFNA2, EID3, ELAVL3, ELAVL4, ELMO1, ELMO3, ELOVL3, ENDOU, ENKUR, ENPP6, EPCAM, EPHA10, EPHA8, EPHB4, EPHX3, EPO, EPPK1, EPS8L1, EPS8L2, EPX, ERAS, ERFE, ERICH4, ERN2, ERP27, ERVW-1, ESAM, ESPNL, ESRRB, ETV3L, EVI2B, EVPL, EXOC4, EXOC6B, EYA1, F10, F13B, F2, FAAH, FAM124B, FAM167B, FAM177B, FAM180B, FAM194C, FAM209B, FAM20A, FAM24A, FAM53A, FAM78B, FBP1, FBXL22, FBXO36, FBXW10, FBXW10B, FBXW12, FCER1G, FCGBP, FCGR1A, FCHO1, FER, FES, FGF18, FGF22, FGF8, FHAD1, FHDC1, FITM1, FLACC1, FLOT1, FNDC7, FNDC9, FOSB, FOXD4, FOXD4L1, FOXD4L3, FOXD4L4, FOXD4L5, FOXD4L6, FOXJ1, FREM1, FRG2, FRG2B, FRMD5, FRMD7, FRY, FSTL4, FUT3, FUT7, FXYD6, FXYD6-FXYD2, FZD9, GABPB2, GABRR2, GAGE1, GAGE10, GAGE12C, GAGE12D, GAGE12E, GAGE12F, GAGE12G, GAGE12H, GAGE12I, GAGE12J, GAGE13, GAGE2A, GAGE2B, GAGE2C, GAGE2D, GAGE2E, GALNT2, GALNT3, GALNT9, GALR2, GARIN1A, GARIN1B, GARIN4, GARIN5B, GCGR, GCKR, GCNA, GDF1, GDF7, GFAP, GFI1, GFRA2, GGT1, GGTLC1, GGTLC2, GHRH, GHSR, GIMAP8, GIPC2, GJB5, GJD4, GLRA1, GNA15, GNAT2, GNMT, GNRH2, GOLGA6A, GOLGA6B, GOLGA6C, GOLGA6D, GOLGA7B, GOLT1A, GP5, GPD1, GPR151, GPR179, GPR183, GPR22, GPR25, GPR37L1, GPR45, GPR55, GPR62, GPR84, GPR88, GPRC5D, GRAMD1C, GRAMD2A, GRB10, GRID1, GRIN2C, GRK7, GRM2, GSDMB, GSDMC, GSTO2, GUCA1B, GUCA2A, GZMM, H1-3, H2AC12, H2AC21, HAL, HAP1, HAPLN4, HAS1, HBA1, HBA2, HBQ1, HCAR2, HCAR3, HCLS1, HDAC9, HDC, HDHD2, HEATR9, HGD, HGFAC, HIGD1C, HK3, HKDC1, HLA-DOB, HMOX1, HP, HPD, HPN, HPX, HRCT1, HRH3, HRH4, HSD17B3, HSF2BP, HSF5, HSPB9, HTR1D, HTRA3, HTRA4, HYKK, ICAM4, ICAM5, IGFALS, IGFBP5, IGLL1, IHH, IHO1, IL12RB2, IL13, IL13RA1, IL16, IL17B, IL17C, IL17F, IL17RE, IL17REL, IL20RB, IL31, IL36R, IL9R, IMPG2, INAVA, INHBC, INSL5, INSM1, IPO11, IQCF1, IQCN, IRGC, ISG20, ITGA2B, ITGB1BP2, ITGB4, ITGB7, ITPKA, ITPR2, IZUMO4, JAKMIP3, JPH3, KCNAB3, KCNB1, KCNE5, KCNG2, KCNH3, KCNJ12, KCNJ14, KCNK4, KCNK7, KCNQ2, KCNQ4, KCNT1, KCNV2, KCTD19, KHDC1L, KIAA0319, KIF17, KIF3A, KIF9, KISS1, KLB, KLF12, KLF17, KLHDC8A, KLHL10, KLHL3, KLHL30, KLHL35, KLHL41, KLK14, KLKB1, KRT86, KRTAP5-2, KRTCAP3, LAG3, LAMB2, LAMC2, LARGE1, LAT2, LAX1, LCK, LCN12, LCNL1, LCT, LDHAL6A, LDHAL6B, LDHC, LDLRAD3, LEFTY1, LEFTY2, LEKR1, LGALS4, LGALS7, LGALS7B, LGALS9, LHX3, LILRA6, LILRB3, LILRB5, LIMS2, LMAN1L, LMF1, LMNTD2, LMOD1, LNPEP, LPAR5, LRGUK, LRIT3, LRP1B, LRRC10, LRRC15, LRRC25, LRRC26, LRRC36, LRRC43, LRRC4C, LRRC66, LRRC71, LRRIQ4, LRRN4CL, LRRTM2, LRTM3, LSMEM1, LST1, LTA, LTB, LTC4S, LY6G6C, LY6G6D, LY6G6F, MAFA, MANSC4, MAP4K1, MAPK15, MARCHF11, MARVELD2, MARVELD3, MASP2, MAST1, MATN2, MATN4, MBOAT4, MBP, MDC1, MEF2B, MEI1, MFNG, MIA, MIOX, MISP, MIXL1, MLC1, MLNR, MMP21, MMP23B, MMP25, MMRN2, MN1, MNAT1, MOBP, MOK, MPIG6B, MRC1, MROH2A, MSANTD1, MSH4, MSLN, MSRA, MSS51, MST1R, MSTN, MTNR1A, MTUS1, MTUS2, MUC20, MUC4, MUC6, MYBPC2, MYBPC3, MYBPHL, MYCBPAP, MYEOV, MYH3, MYL9, MYLK2, MYLK3, MYO15A, MYO18B, MYO1A, MYO1G, MYO1H, MYO7A, MYO7B, MYOC, MYOZ1, MYOZ3, MYPN, MYRFL, MYT1, MZB1, N4BP2L1, NAAA, NANOS3, NAV3, NCF1, NCF2, NCR3, NEB, NECAB2, NECTIN4, NEIL1, NEK10, NEK5, NFATC1, NFE2, NGFR, NHLH1, NHS, NHSL2, NIBAN3, NIM1K, NKAPL, NKPD1, NLRC4, NLRP2, NLRP3, NLRP9, NMRAL1, NMRK2, NODAL, NPAS1, NPAS4, NPC1L1, NPFF, NPIPB7, NPPA, NPPB, NR4A3, NREP, NRIP3, NRM, NRN1L, NRXN2, NSMCE2, NUP210L, OAS2, OCM, OCM2, OIT3, OLR1, OMP, ONECUT3, OPALIN, OR13J1, OR1I1, OR2AE1, OR2B2, OR2C1, OR2K2, OR5AU1, OR7D2, ORM1, ORM2, OSM, OTOA, OTOR, OTX1, OVCH1, OVGP1, OVOL1, OVOL3, OXCT2, OXT, P2RX5, PAFAH2, PARD6A, PBX4, PCBP3, PCDH1, PCDH12, PCDH20, PCMTD1, PDE2A, PDE4B, PDE4C, PDE6G, PDGFA, PDZD2, PDZK1, PDZRN3, PEAK3, PERM1, PGA3, PGA4, PGA5, PGPEP1L, PHACTR1, PHETA2, PHEX, PHYHD1, PID1, PIGB, PIK3R3, PIP5KL1, PITPNM3, PIWIL2, PKD1L1, PKDREJ, PKLR, PLA2G12B, PLA2G4C, PLA2G4F, PLAAT2, PLAC8L1, PLB1, PLCB1, PLCH2, PLCL1, PLCXD3, PLEKHA7, PLEKHG6, PLGLB1, PLGLB2, PLIN1, PLK5, PLN, PLPPR3, PNCK, PNLDC1, PNPLA7, PON1, POU2F2, PPARA, PPEF2, PPIL6, PPL, PPP1R13L, PPP1R16B, PPP1R18, PPP1R27, PPP1R36, PPP3R2, PRAM1, PRDM12, PRICKLE1, PRICKLE2, PRIMA1, PRKCG, PROB1, PROC, PROX2, PROZ, PRR18, PRR35, PRR9, PRSS57, PSD2, PSMB11, PSTPIP1, PTAFR, PTCH2, PTGER4, PTPN22, PTPN6, PTPRM, PYGM, PYY, QPCT, QRFP, QRICH2, RAB25, RAB2B, RAB33B, RAB40AL, RAD51B, RADIL, RAPSN, RASD2, RASGRP2, RASGRP3, RASL10A, RASL12, RBM44, RCSD1, RDH16, REM2, REN, REPS2, RET, RFPL1, RFPL3, RFX2, RGMA, RGN, RGS11, RGS20, RHOV, RIIAD1, RILP, RIPPLY1, RNF151, RNF169, RNF183, RNF43, ROBO4, RPA4, RPRD1A, RRH, RRM2, RSAD2, RSPH1, RSPH4A, RSPH6A, RTBDN, RTL9, RTN4RL1, RXFP4, S100A14, S100A5, S100B, S100P, S100PBP, S1PR3, SACK1C, SACK1E, SAPCD1, SAXO2, SAXO4, SBK2, SBSN, SBSPON, SCARF1, SCG5, SCN1A, SCT, SCUBE2, SCYL1, SDCBP2, SDR9C7, SELPLG, SEMA3A, SEMA4A, SEMA7A, SEPTIN12, SERPINA1, SERPINC1, SERPINF2, SFN, SGCA, SGIP1, SGK2, SGK3, SH2D3C, SH2D4B, SH2D5, SHANK1, SHANK2, SHH, SHISA7, SIRPG, SLC10A1, SLC10A5, SLC12A3, SLC12A5, SLC13A3, SLC17A7, SLC17A8, SLC17A9, SLC18A1, SLC22A1, SLC22A14, SLC22A15, SLC22A23, SLC23A1, SLC25A14, SLC25A18, SLC25A2, SLC25A31, SLC25A34, SLC25A41, SLC25A47, SLC26A4, SLC26A7, SLC28A1, SLC2A9, SLC30A10, SLC35G5, SLC37A2, SLC38A5, SLC38A6, SLC38A8, SLC39A12, SLC39A2, SLC39A5, SLC44A4, SLC45A1, SLC4A1, SLC4A11, SLC51B, SLC5A11, SLC5A9, SLC6A12, SLC6A13, SLC6A2, SLC6A3, SLC7A4, SLC7A9, SLC8A2, SLC9A3, SLCO2B1, SLITRK6, SMCO2, SMIM23, SMIM24, SMTNL1, SNAI3, SNX31, SOAT2, SORBS2, SORCS2, SOST, SOWAHD, SOX15, SOX30, SOX8, SPACA4, SPACDR, SPATA17, SPATA4, SPDEF, SPEF1, SPEM1, SPEM2, SPI1, SPIB, SPIN3, SPMAP1, SPMAP2, SPMIP10, SPMIP3, SPMIP6, SPOCK2, SPON2, SPTBN5, SRARP, SRGN, SRMS, SSC5D, SSTR3, SSUH2, ST14, ST6GALNAC3, STAB1, STAC3, STAR, STAT4, STOX1, STPG4, STRC, STX19, STXBP5L, SUSD2, SVOPL, SWT1, SYCE2, SYNE1, SYNE4, SYNGR3, SYNPO2L, SYT16, SYT9, TAC3, TAF7L, TAGLN3, TAS1R3, TAS2R3, TAS2R30, TAS2R4, TAS2R46, TAS2R5, TBC1D26, TBR1, TBX1, TBX4, TCAP, TCHH, TCP10L, TDRD12, TECTA, TEKT2, TEKT4, TERB1, TEX29, TFAP2E, TG, TGFB2, TH, THEMIS2, THSD1, THSD7A, TIAM1, TIGD3, TJP3, TLL2, TM6SF2, TMC4, TMC5, TMC8, TMCO2, TMEM145, TMEM150B, TMEM151A, TMEM184A, TMEM190, TMEM210, TMEM232, TMEM236, TMEM266, TMEM62, TMEM82, TMEM88, TMEM89, TMOD4, TNF, TNFRSF18, TNFRSF8, TNFSF13B, TNFSF9, TNNC2, TNNI3, TNNT1, TOGARAM2, TP53INP1, TPH2, TPPP, TPRX1, TRARG1, TREML1, TRIM54, TRIM72, TRIM74, TRIML2, TRPC4AP, TRPM2, TRPM5, TRPV3, TSGA10, TSHZ2, TSKS, TSPAN18, TSPAN9, TSPOAP1, TSPYL6, TTBK1, TTC24, TTC36, TTLL10, TTLL13, TTLL5, TTLL8, TTLL9, TTR, TTYH1, TUBA3D, TUBA3E, TULP2, TXK, UBAP1L, UBE2QL1, UBL4B, UBR3, UCP3, UGT1A1, UGT1A10, UGT1A3, UGT1A4, UGT1A5, UGT1A6, UGT1A7, UGT1A8, UGT1A9, UNC13C, UNC13D, UPK1A, UTS2R, VHLL, VIPR2, VPREB3, VPS45, VPS54, VSIG2, VSTM5, VWA3A, VWA7, VWCE, VXN, WDR38, WDR93, WDR97, WNK4, WNT16, XKRX, YJEFN3, ZAR1, ZBTB20, ZC3H11D, ZC3H12D, ZDHHC11B, ZDHHC19, ZDHHC9, ZFP2, ZFP3, ZGLP1, ZMYND10, ZNF233, ZNF280A, ZNF34, ZNF385C, ZNF418, ZNF534, ZNF560, ZNF608, ZNF705A, ZNF763, ZNF843, ZP1, ZSCAN10, ZYG11A
Column: mmc2.xlsx-results-Gene_Name
Caption: remaining 44% were protein-coding genes. Among protein coding genes, 28% had no known function (**Supplementary File 2**)  RNAseq data: functional assignment of the AntagoNAT-regulated genes

Paper: PMC4972487
